Paper: PMC11328432
Source: Rummagene, which extracts columns of genes from supplementary tables. Genes are given as human symbols even where the study used another organism, and not in the table's order.

Column: 12887_2024_4628_MOESM1_ESM.docx-0-Gene_name
Genes (8): JAG1, EHHADH, WNK1, CITED2, COL11A1, SACS, DIAPH3, CDON
